Paper: PMC13395055
Gene lists read by software from the paper's tables and supplementary files (Rummagene). Names were converted to human gene symbols, whatever the organism studied; row order is not kept.

Column: CAS-9999-0-s002.xlsx-TableS2-Unnamed_1; CAS-9999-0-s002.xlsx-TableS7-Table_S7_Continuous-variable_correlations_between_F3_expression_and_selected_immune_marker_genes; CAS-117-2838-s001.xlsx-TableS2-Unnamed_1; CAS-117-2838-s001.xlsx-TableS7-Table_S7_Continuous-variable_correlations_between_F3_expression_and_selected_immune_marker_genes
Genes (39): B2M C1QA C1QB CD14 CD247 CD274 CD276 CD3D CD3E CD3G CD68 CD8A CD8B CIITA CTLA4 CXCL10 CXCL9 FCGR2B GZMB HAVCR2 HLA-A HLA-B HLA-C IDO1 IFNG ITGAM LAG3 LCK MRC1 NLRC5 PDCD1 PRF1 SIRPA STAT1 TAP1 TAP2 TBX21 TIGIT VTCN1
